Paper: PMC7591790
Gene lists read by software from the paper's tables and supplementary files (Rummagene). Names were converted to human gene symbols, whatever the organism studied; row order is not kept.

Column: Table_1.docx-1-Supplementary_Table_2_Characteristics_of_the_genetic_variants_associated_with_circulating_C-reactive_protein_and_their_effects_on_prostate_cancer_3
Caption: Genome (PRACTICAL) Consortium. Full details of the study are available elsewhere (13) and in **Supplementary Table 1**  Click here for additional data file
Genes (55): METAP2 IL38 BMAL1 ABO FRK NCOR1 ONECUT1 BCL7B HNF1A CRP ZGPAT CENPW LIPA ONECUT2 HLA-DQA1 DMXL2 PTPN2 FTO GCKR LEPR TMEM18 APOC1 MS4A4A MADD ZDHHC18 RORA ZNF644 FABP1 PTPN23 EIF5A2 IL1R1 STARD10 IL6 DUSP1 RGS6 ASCL1 NSMCE2 PSMG1 MC4R SALL1 GTF2I TRAIP HNF4A MSL2 IKZF2 NLRP3 TRPS1 IL6R PPP1R3B TOMM22 L3MBTL3 XPNPEP3 PABPC4 RPS6KB1 FDFT1
